Paper: PMC12042234
Gene lists read by software from the paper's tables and supplementary files (Rummagene). Names were converted to human gene symbols, whatever the organism studied; row order is not kept.

Column: IANN_57_2492830.nxml-Table_1-Gene_symbol
Genes (7): MMP9, IRF4, CDK1, GAPDH, LTA, CCNB1, OSM
